Paper: PMC9315222
Gene lists read by software from the paper's tables and supplementary files (Rummagene). Names were converted to human gene symbols, whatever the organism studied; row order is not kept.

Column: Table_1.DOCX-0-Gene_Symbol
Caption: were performed as previously described (25). Primers used in this study are listed in **Supplementary Table S1**  Accession number, gene symbol, sequence, and amplicon size of quantified genes, and internal control genes. If reference is lacking, primers were designed for this manuscript  Click here for additional data file
Genes (12): UXT, FABP1, PPARGC1A, PPARG, HES6, PPARD, MRPL39, ACADVL, GAPDH, LIPC, PPARA, PDK4
